Paper: PMC4303599 (part 2 of 5)
Gene lists read by software from the paper's tables and supplementary files (Rummagene). Names were converted to human gene symbols, whatever the organism studied; row order is not kept.

Column: jgenv03p0029s1.xlsx-supplementary_Table_S2-Unnamed_12
Genes (318): PPA1, RHBDL1, ATCAY, NHP2, MEGF11, CEP290, PRPF4, CPSF1, GH1, GBP3, PLSCR4, CELF1, HCFC1, HSPA1A, MT1M, CTDSP2, SMAD7, OLFM2, H2BC13, OLFM3, NACA, CD3G, CYP11A1, ALOX12, KPNA2, SLC30A3, FBXO6, CALM2, ZNF345, CDCA5, MAMDC2, SLC35E1, MCFD2, TMEM121, RPS15A, CDC7, HNRNPAB, HOXD11, GJB2, SARAF, TTC17, SCGB3A2, NOC4L, RPS12, MPP3, ARHGAP9, NUF2, RS1, RAB11FIP5, KIR2DL3, PDZRN4, S100A3, SLAMF7, RTN2, TSPAN32, DSC3, AGTR2, LRRC40, NBPF3, FAM8A1, PEX19, ENTPD5, RHD, AQP6, PARD6B, SPEF2, GBP4, SH3BP2, PIP5K1C, KLRG1, LIF, ZNF254, P4HA2, PLEKHO2, ULK2, SLC6A15, ODAM, MAP1B, CHMP4A, LRP5, CHST4, NUDT6, GOLT1A, SEMA3C, TCEA1, VGF, CDYL2, FUT4, PCDHB16, VGLL1, CAB39, DIS3, YIPF4, CELF2, MTUS1, GHRL, CGN, AGXT, DMAP1, NR1D2, PIN1, MYL2, ZNF614, SPAG9, SLC43A1, HBG2, YIF1B, CYB561D1, ALLC, PCNP, TFPI2, SSBP3, EHF, METTL5, H4C13, BMPER, MCCC2, PKD1, UCP1, KNG1, SLC12A6, CLEC4E, MRPL19, CDO1, ZFP30, CTRB1, EMILIN1, SHE, SNRPB2, ADAM10, ADAR, RPTN, IFT80, SRL, USO1, RPL13, GPR34, KLRF1, GBF1, FMO3, KDM2A, FPGT, NUP107, EHMT1, CNDP1, PAICS, TFAP2B, PPP1R14D, EMP1, DSP, SHH, ARHGAP11A, GOLIM4, MBL2, CYP3A5, H4C2, TNFRSF13B, GABRA4, HOXC4, NR1H2, MORF4L1, MS4A2, SERTAD2, TAS1R1, NTN3, ATF3, PHF3, LYZ, CDC37, NPBWR1, STT3A, NDUFA3, CFAP53, NFE2L1, HABP2, NPC1L1, SERPINA12, TBXAS1, RAB40B, TNPO1, TAGLN3, KCNH6, ERH, ZSCAN10, ARHGAP1, SUCLG1, APBA2, SLC7A11, ELANE, ABHD17A, CENPF, GRIK5, ZNF264, HSPA4, ATP5F1B, IDH3G, SEC14L1, PATJ, LCE1E, ZCCHC12, STAC2, CYP4F2, FADS2, LIG1, SFRP4, KRT24, SUV39H1, LILRA6, ANGEL2, KCNJ4, PRPF39, TP53INP1, BANK1, SDAD1, SLC25A42, CRISP2, HLA-DRB5, SERPINA4, DNAAF4, CD5L, TPSG1, MFAP1, PRM3, TLCD1, HTATIP2, CXCR2, FCGR3A, RPIA, PLEKHA6, CACNG4, DPM1, TRIB3, FBP1, NDUFA1, NR0B2, TNFRSF12A, CYBA, FMR1NB, SRM, RANBP3L, SS18, ISX, DGCR8, CLDN16, SERINC1, SNX12, SLA2, PLEKHA4, DAAM2, JUND, IKZF5, AP1S2, TTLL6, SOS2, PLEKHA1, ZNF292, NFKBIZ, TRAPPC3, STK4, ZNF423, MOAP1, FAM114A1, NCF1, ARHGEF6, SLA, GBP2, LGALS7, PAPOLA, CTSB, CCR4, TAX1BP3, CCNDBP1, SH3BP5, VCX, MSS51, SLC30A5, MOG, SLC4A4, SLC22A2, BCL2L1, DUSP8, TSPAN6, NFKB2, UPF3A, ATP6V1B2, SIPA1L2, RGR, APOBEC3G, LAMA4, GPR146, ICAM5, LEP, NUDT1, KRT25, TAMALIN, NUDT15, LYAR, KLK7, TRMT10C, TMEM100, GALR3, MARS2, CBLN2, NRIP2, SIN3B, ADRM1, RPP21, ISLR, ZNHIT3, AKAP3, TAX1BP1, DDX43, GP1BB, PCSK2, CD6, NMT2, KRT75, PUS7

Column: jgenv03p0029s1.xlsx-supplementary_Table_S2-Unnamed_13
Genes (316): TRIM10, DAXX, APC, B4GALT1, ELOA, EEA1, ZBTB7A, TM9SF3, ARL14, TSHR, EN2, PCP4, VARS1, UPF2, IMP4, SLC6A8, GTF2A2, UCKL1, NKPD1, RTN3, NODAL, RPL41, EPN1, AKAP8L, PCNX2, PRRX1, HLA-DOB, MTERF2, EPS8L1, CHD4, SIRT1, TNFAIP8, PHF11, DLK1, PCDHB13, EXO1, AGPAT3, GPR171, SH2D2A, ZNF420, CENPU, CPE, ZNF394, WDR75, PAGE1, GNAO1, NANP, TDRD9, DCTD, KCNJ13, ATP5PO, IDE, IL1B, CEBPE, DIPK1B, CBR1, PDCD10, GK2, GCG, KCTD7, PRSS35, INHA, CRK, ENDOD1, KRTAP4-2, SP110, SAR1B, CSNK1A1, RPS4X, GPR84, MINDY1, FOXP1, BGN, FGF5, NECAB2, PLA2G4E, ACTL6A, ATP6V1G1, HTR1D, CCDC78, LONP1, CD99, NXPE2, CLEC14A, SLU7, H3C6, GIMAP8, MBD6, ITIH5, TRIM2, AFF4, CORO1B, SGIP1, LGMN, HSD11B2, DYRK2, NCAPD2, CR1L, SGSM2, NDUFV1, GRM1, CFAP74, ZFAND2A, SLC2A9, USP36, RASL10A, CASR, SURF1, ARFGAP3, ABRA, PDE4DIP, TNIK, EVI2B, DIP2C, CYP46A1, CORO7, MSR1, BTBD10, TFEC, PAX8, EIF2B3, SLC13A2, UBR2, ANXA1, MAOB, CYP2E1, GALC, ZDHHC11, MAK16, PNPLA4, CES3, TLR5, SERPINB12, TEX101, PJA2, OR11A1, NOL11, S100A2, CAMKV, CLK1, IRF8, P4HA3, RING1, GOLPH3, HOXB6, SLC12A8, TBC1D4, SIAH2, PTPRS, GH2, SRBD1, MRPS7, POLR2I, PNLIPRP1, MCM6, H3C7, ZRANB2, PDC, FGA, PAOX, CDK11A, COMMD6, SLCO4A1, PDZRN3, CD48, CA3, NT5M, GORASP2, RPP40, UNC119, GZMM, MORC2, CD300LF, GABRB2, GDI2, LSM6, ZNF138, CCDC69, ARSB, RBL1, MUC16, LST1, FAM110B, RAPGEF2, UGT2B15, SLC26A9, RBBP6, RNFT2, GCNT1, CADM2, PLAC8, AP1B1, NKTR, DCD, PDLIM3, HAGHL, MAP3K14, MRPL20, HCRTR2, NTRK2, CBFA2T3, MXRA7, HNRNPC, PSMC5, C5, TUFT1, MGAT4B, TSPAN4, MT1HL1, UPF1, EFHD1, NR4A3, RASGRP2, CHRNA4, OR10H2, RAB24, MYO5B, EML3, MSRB1, CAPG, POT1, RABGAP1, IFI27, CAPRIN1, TRAPPC6A, H2AZ1, PIK3C2G, GHRHR, GAL3ST1, ABCA3, VKORC1L1, PCGF2, HMGB4, PADI3, SYN1, VPS4B, C1QTNF5, SPIC, TPP1, THOC7, SMR3A, BANF1, YPEL5, ZNF581, DCTN3, ADD2, SP4, MIPEP, DNAJC10, CHRM1, ZNF615, NUDT12, NMUR1, TPP2, NDUFC2, AP1M2, CALML3, CALM1, TMEFF1, SGO1, CCDC125, IL21, PRC1, IER5, AFMID, BHMT, LSM14B, ULK4, ZNF148, RASIP1, MCOLN1, HGFAC, RPS24, HSPBAP1, HADHB, SLC25A4, FCGBP, IQCH, FMO1, CNTN2, AHCY, KLHL27, FUT2, GNS, CENPK, PROK2, LGALS12, SLC33A1, ASB12, CDH2, ANO10, CD7, PDCD1LG2, INCENP, HK2, NIBAN3, MCRS1, CNTN6, PLS3, PTCD3, HOXD13, IL15RA, ANOS1, LRRIQ1, MATR3, FLCN, TNFAIP3, TRIM51, ALPI, KCNS2, OSMR, SHC4, SDC1, DDI1, SORBS3, CBX1

Column: jgenv03p0029s1.xlsx-supplementary_Table_S2-Unnamed_14
Genes (303): SNTB1, ALPK3, PNMA1, ASIC2, SREK1, BBS4, ALX1, TRIM28, SEC24D, SCEL, CPNE8, UBE2C, SNRPB, NDUFA10, WBP2, SSBP2, TUBG1, LMCD1, TKFC, KCNA3, NFIC, GPR37, CRX, GLYATL2, CBX6, RPE65, PRH1, GABRB3, PANK3, RTP4, MCTP1, MGAT2, NUDT18, TNPO3, CYP24A1, PGLS, TUFM, FMO4, C1QBP, CDHR5, PTCH2, PCDHB2, ARMC1, SIPA1L1, WASHC3, ENAH, PCOLCE, PAX2, RGS2, CRTAM, WDR46, RRP1B, ATP5MC2, KRT85, RALGAPA1, CA5A, LGALS9, COLEC12, KYAT3, USP33, B4GALT6, CR1, FOXI1, CDCA2, SRRM2, RGS1, RASSF1, TUBB1, HAS1, GTPBP1, EPS8L3, PEG10, WDHD1, CLC, CADPS, NRGN, WDR7, ADA2, VIP, GJB5, AK3, DHX40, ICOS, WSCD1, PTMA, FCMR, CD14, EPB41L4B, RCN3, SRPK1, MICAL2, RARRES2, SIN3A, THNSL1, KMT2E, ATP2A2, RBBP7, CACNA1S, ANP32A, IQCF3, WBP11, ABLIM1, FMOD, EIF2S2, CRYAB, SPP2, SHB, PCSK7, AOAH, ALB, CLTRN, RPLP0, TUBE1, STRA8, ACIN1, VWA3B, R3HDM2, SHOC2, ZDHHC19, AP3D1, TCERG1L, HOXD3, KLK9, IFIH1, RNF149, CKAP5, GATAD2B, DEGS1, SLC6A17, CACHD1, EFNA1, ZBTB35, MRPL55, HAMP, ICAM1, TRPC3, ADRB3, XRCC4, MYCT1, IAH1, KLHL22, WHAMM, PCSK1, TOR3A, BOLA3, SLC9A9, ZNF184, VASH2, NFIX, RAB11FIP2, H1-4, TLE6, PDZD8, WTAP, H4C9, CASKIN1, PPARGC1B, HNRNPH3, VPS16, CYLD, PLAU, CDH19, HIGD2A, SPTLC3, POU3F4, TBL1X, CA12, TPD52L2, MTMR11, PSD4, CAPN13, ZNF468, RPL28, SEC61A1, SFT2D2, COL2A1, AARS1, SAMD9, ZNF674, PSMA1, BRINP2, ATG10, ACSM5, HSD17B8, DCAF13, EDA, KCTD13, SLC4A1, MAOA, EVI5, SACK1H, FANCG, MED25, PDE10A, PSAP, GBX2, SDF4, CLDN4, ASF1A, RNF167, ZMYND8, NPL, MAGEA10, HNRNPH1, ICAM2, XRN2, DPYSL4, DAW1, PIM3, LHB, NEK5, OSBPL6, SKP2, DAZ2, CHIA, LY6H, EEF1AKMT1, KRTAP9-1, GLRA2, SLC16A7, MEMO1, PTPN4, TNP2, VPS36, ZIC3, CIAO2A, TYSND1, ACACB, COL8A1, WDR49, ISLR2, CSPP1, NSRP1, ADIPOR1, ACVR1C, HCST, SERPINF2, CASP14, RP2, PROM2, TRIM50, TTC14, PEX12, VPS29, FZR1, NUSAP1, CES1, SLC34A2, ASB15, PRELID3B, ARSG, MICB, CMTM8, PPP1CB, EBNA1BP2, ZNF350, SHMT1, AIF1, ESR2, CISD1, RCBTB2, SYDE1, AOC3, ADCY4, FSTL5, MELTF, FOXP3, ZFP28, HBP1, ELAC2, PCDHB9, PABPC1, LHX1, RFTN1, SUSD6, TMEM158, UNC5C, HS1BP3, TCOF1, PLXNA3, PLA2G7, CYP11B1, SP140, DONSON, CYBB, THAP12, ADGRF1, CYTH3, LAT, SRP54, AHNAK2, SPATA16, FABP3, RAPGEF6, EP300, SRSF6, GNL2, JOSD1, NOX1, UGCG, IFI30, SYCN, RPL35A

Column: jgenv03p0029s1.xlsx-supplementary_Table_S2-Unnamed_15
Genes (297): LIN28B, DMWD, MDFIC, PIGW, ARHGAP29, MET, KCNAB1, GLDN, PSMB10, CMBL, CHRDL1, MEX3A, OTULINL, PTGFRN, CTDNEP1, LCE3B, PPEF1, AVPR1A, U2AF2, CEPT1, BRI3BP, CACNA1F, F3, OPRPN, TNFSF15, ANXA10, SIAE, CCNJL, MRPL34, PLP2, IFT56, KIFBP, RGPD5, LGALS13, H2AC15, SPOCD1, GSK3B, INPP4B, MYO1F, ZNF432, VCX3A, SLC39A2, CLCN6, PEG3, TSEN54, HSPA6, ARHGAP24, NUDT9, CCNE2, MAP4K4, SYCE1, FGF10, IL9, FHL5, LY9, UGP2, TBCB, STXBP5, TACR1, MYO18B, PRPF40A, POLR3G, MT1B, TFDP2, MCAM, KLHL24, KLC2, KRT3, BID, PDS5A, FCN3, TM4SF20, IL12RB1, LRRC59, IVD, UQCR11, CD28, CPS1, ZPBP, TBCEL, ATXN3, CLDN8, MDH2, DUSP14, BIK, CHCHD5, TMF1, SRSF3, HOXA7, TMEM106B, SRPX, PRSS1, STAU2, GTPBP2, ZNF219, CYP21A2, IL16, RANBP1, CREBBP, DEF6, BATF, CNNM3, TOR1AIP1, ESCO2, CALY, TIA1, SOCS3, CYP27A1, SCRN3, DARS1, JADE3, SIM1, NCAPD3, TNXB, RGMB, BSDC1, TIMM10, ARAF, PPIL1, ACVRL1, VWA3A, ZSWIM2, SLC35C1, THEM5, RNF10, CAMK1D, AHSP, HIVEP2, VPS28, P4HA1, GAST, MEPE, KL, PTPN18, DENND11, DUSP15, ZNF585A, ISG15, PTPN5, AOX1, SLC45A4, CD37, RHOB, SERPINB13, GTF2H2, ABCE1, SGF29, EXOC5, TFCP2L1, PSPC1, BNIPL, NEUROD2, TNRC6B, SNRPE, CYTH1, IL11, GRID2, EIF4A1, BRCA1, FTO, KRT81, MTREX, PAX3, GGT1, ATN1, ABCB8, METTL27, TIMP4, RANGAP1, HDDC2, CACNG1, CPT1C, H2AC7, NR4A2, MARK2, TCHH, ANKRD45, NRXN1, SCG3, AGBL3, NFX1, TSPAN17, TCP11, NAT8, CNKSR2, PPP2CB, XPO1, TIMM23, SHC3, LMOD3, CORO1C, ENOX1, SLC25A36, SLC9A6, ADCY9, MAP2K3, AMOT, MYOD1, PDXP, SLC9D1, RPP30, GMPPB, IRF9, LCP1, COMMD10, SLFN5, ANXA6, NPEPL1, LRRC4C, TMEM123, ATF4, CCNB1, ZNF658, TMEM97, DEFA3, TPRKB, GLRA1, KCNJ16, GHR, PPM1L, MRC1, IL20, SEC16B, SBDS, TPRG1, INPP5F, RHCG, AEBP1, UGT2B17, LRRC8D, IFT20, TNFSF13B, LHCGR, NPTX1, SMUG1, ZNF675, AXIN2, ESRP1, TGIF1, PCK1, MAP4K3, MAF1, NDUFS2, GIMAP2, PLP1, EBP, KIR3DS1, PIK3CA, BTC, ENTPD8, IL10RB, ARL8B, RNF24, CUEDC1, MRPS21, SIRPG, RCAN2, SOX7, NCLN, MANBA, RNPC3, ADA, FPR3, RAB5C, SLC43A3, CHEK1, TCF25, ATP2C2, ANXA11, PTPRD, RBBP4, EEF2K, AMDHD1, PHYHD1, MICU3, RPL18, HLX, TUSC1, GIN1, CCN4, SPAG17, MAT1A, ATAD3A, TXN, E2F3, LRP1, MLH3, BMP8B, SLC4A5, POLR1C, SEMA5A, SUSD2, HPSE, INPPL1, CHTF18, KCNH1, BET1

Column: jgenv03p0029s1.xlsx-supplementary_Table_S2-Unnamed_16
Genes (291): KANK3, GOLT1B, NHLRC2, HK3, BUB1B, ZNF140, ENO2, MBNL3, HES5, CYP19A1, EPHX3, TMEM14C, NUBPL, MAGEB2, P2RX2, BBS10, B3GNT5, BIRC7, CA6, ALPK1, TMEM98, PSME2, P2RY6, ZNF622, ASPNAT, ANKRD36B, F2RL1, CLDN19, MAST1, WNT6, FAIM2, AP1M1, CPB1, THUMPD1, OSTM1, SETX, BTN2A2, TBC1D21, SBF1, PRODH2, FCHO2, KRT17, ME3, JAK3, ARID5A, ABCF2, C1QTNF4, SRSF10, PDCD4, ADAMTS4, MYADM, KDM2B, RDH16, UBLCP1, FILIP1, PRSS12, GPHN, SPDL1, VAV2, KAT6A, CFAP57, NTRK1, ST8SIA1, UBXN2A, TWNK, CACNA1G, CYP2U1, TIMM17A, DHFR, STAU1, MMP17, GSTM1, CIB1, ANKRD10, NUP42, MTARC1, ADGRG2, OPA3, HBG1, RAB6A, BAG6, ANGPTL1, BMAL1, TPR, LDLR, ACAA2, PSTPIP1, THOC2, POU2F1, CD44, PSD3, MARCKSL1, NUDT16, ITGB1BP2, CCN5, PLSCR1, GARNL3, CAMK1G, MMP15, OR51B4, CYP26A1, AP1G2, LIPA, LAMA5, OLAH, H3C4, ZNF92, SLC25A3, BOLA2, TESC, CD96, METTL8, ATP1B3, KIF1A, DRP2, CGNL1, RNF32, CCDC39, HEATR1, ABI2, GPM6B, BMP5, POLA1, STAT2, PRAMEF12, SUZ12, UCK2, CENPH, CMAS, KRT78, PLK2, MRPS10, SCN1A, MATN2, TMED3, CCDC17, RPS13, CRABP1, RBP3, ATP5F1E, PIEZO1, MUSK, ZFP41, H4C4, TMCO5A, ARL6IP4, ANKRD36, ATP10B, RUVBL1, CNTRL, BRD10, SSR2, OSGIN2, P2RY10, TSLIG3A, PHLDB3, KRT83, EFCC1, ELP2, MXRA8, SLCO1A2, MTF2, OXGR1, ARF6, SPRYD3, NME1, DUSP26, DMKN, POLR1F, IRAG2, AKAP12, SLC3A2, PPP1R14B, CDC6, USP38, FXYD1, JCHAIN, SLC5A12, SLC7A10, LPCAT3, SDF2L1, HDAC7, FANCB, CCR3, PDHB, RARG, TJP3, HSD3B2, COPE, ALDH3B2, SAMD3, FKBP9, GRAP, CBL, HPDL, SLC9A2, MYOZ3, BRD2, ACOT7, ACOT9, SEC22B, PLD3, FXYD7, ZMAT5, FABP9, MAP1LC3B, ZNF649, NLRC5, SMOX, SLC17A7, XPNPEP2, RASGRP3, SIGLEC6, MOCOS, NDN, ADNP2, SP1, NPAS4, ITGA2B, WNT4, CLEC7A, TCF21, RAB19, SOX8, MRPL54, PITPNM1, HARS1, ARSJ, IL18BP, TWIST2, TRPV6, PSMD10, MUC5B, SENP6, HTATSF1, CDKN1A, CHST12, RGS18, SUB1, GRIK2, FADS1, PRDM14, NCR1, GIPC1, UBASH3A, FGF19, OTOP2, SH2D3A, MBD3, ADAM2, ACTR2, PITPNC1, KCNK13, SNF8, RETN, ZCCHC14, PFDN5, ZSCAN18, MINK1, WDR37, SLC39A1, TEX11, CNNM4, CFP, NLRP12, RAMP2, ADAP2, CD164, CHST6, LHFPL2, SIK2, KCNE2, PBLD, RBMY1A1, PPP1R27, MLLT6, CCL1, SPRED1, UBE2G1, DDIT3, CYP2B6, RBM41, CTSH, SYT8, CYP2C19, ARHGEF12, EIF4E, DNAJA1, HOXC5, SAMSN1, DDX11

Column: jgenv03p0029s1.xlsx-supplementary_Table_S2-Unnamed_17
Genes (277): OSBP2, CDC26, GPX7, IGFBPL1, NPR1, GFRA2, SUN1, CCL22, TMEM184C, MTMR12, SLC16A12, ALDH18A1, MAZ, ZFP57, H2AC11, CHAT, USE1, RPL32, CDK19, PPFIA4, TFPI, GLIS3, ST8SIA5, ATP6V0D1, ACP5, HDHD5, AMT, ABCB11, ZDHHC16, SSPN, ARHGAP25, IMPG1, COL5A1, LIMS2, MYO10, GMPR2, SAC3D1, IL23A, OXER1, TGFBI, FGFRL1, DIDO1, ARL6IP5, NUAK1, THSD4, GSTK1, TGM5, FAM174A, TRERF1, LRCH3, PDZK1IP1, KRT80, CRY1, SLC25A31, UCHL5, ATP5MC1, SLC47A1, SERPINB10, FASLG, GABRG1, CYS1, TK2, KCNA5, CEMIP2, DNAJC19, LDB2, SLC37A2, SPAG6, NOL8, RIPK4, ZNF550, PTPRC, MYBPHL, RAB11A, EFNA5, SEC23IP, FCGR3B, MARCKS, ARHGAP8, TMEM71, SLX1B, C2, LPAR6, CCDC89, SERPINI2, RRM1, DAO, FAM117A, EGLN2, SUSD3, CCDC102A, RAB9A, NDC80, SLC25A39, SPANXA1, BSND, ZBTB3, WIF1, COX8A, KIAA0319L, COL17A1, CLSPN, STK32B, TCF7, LDHAL6B, RAB12, SLC35F1, CNIH4, MED7, OTX2, LDLRAP1, COPZ2, PTGR3, ZNF91, CCL14, TRA2B, SENP8, AKAP6, CALB1, PPIL4, SLC15A3, HAVCR2, TBL3, LYG2, IL27, SYNJ2BP, CACNA2D1, SRPRA, CDC42SE1, TSNAX, CYFIP1, STARD6, KIAA0232, ATP2B4, POLR2E, SGTA, FCER2, TNFRSF17, CCDC81, CSNK1G3, OSM, TMEM45B, UNC5A, MSRB2, FTCD, FAM3B, ZKSCAN1, GPR25, SLC25A10, LAD1, SHCBP1, FBXO40, MED12L, PDXDC1, TRIM13, NPC2, USP32, PF4, DEPDC7, CARM1, NKIRAS1, HACD3, NCAN, TSEN2, LAG3, PCK2, NPPC, OPN3, MPC1, ALDH4A1, KCNE1, IER3, GAL3ST4, RASL11B, SOAT2, CREBZF, CIAO2B, MAPRE2, MTHFD1, LGI3, SCUBE1, SI, FOXL1, HNRNPU, B3GAT3, PAK3, CENPA, CHRNB1, IQGAP3, ATM, CTPS1, ELN, SGO2, CNFN, PCDHA10, CLTA, MAGEL2, KLF12, HPS6, SOX12, POLE4, ELOB, ANPEP, NT5DC3, POLR2H, UBE2W, NEUROG3, EDEM1, PRDX1, RMND1, IHH, COASY, CEP76, KISS1, NECTIN2, ZNF117, PRB2, GATA5, SNAP29, NABP2, KRT32, PHF7, TSPAN10, TRIM54, NHERF4, PNRC2, ACTL7B, HES2, USP5, SPTLC1, PNOC, FNDC3A, RBM14, SACS, MAGEA11, SETD2, KCTD20, SIPA1, POLM, MYO3B, KDR, KLF11, INSL4, WDR36, OAS1, SLC49A4, E2F6, SCN7A, CD27, CPLX1, SLC26A6, ZNG1A, MICU1, COXFA4, SPIN3, GLG1, APBB3, TIPARP, PTAFR, TATDN1, TCFL5, CALHM6, LPA, CPNE6, CMTM6, ZC3H12D, SQOR, ATP8A1, DDX3Y, PPP1R13B, SHROOM1, TTYH2, EEF1D, ZNF23, HIGD1A, SMCHD1, GIT1

Column: jgenv03p0029s1.xlsx-supplementary_Table_S2-Unnamed_18
Genes (270): PIK3R1, SYDE2, CST6, TAF10, GABRD, PEX6, CCNH, EIF3K, USP51, PPIH, AGO2, MTERF3, GPR3, PAK2, PGM2, IL9R, GJB4, MAN2B2, KCTD1, OASL, GPX6, HSPB8, CCDC88C, ARL5A, NACAD, CAMK4, CYP2C8, CD69, ELOVL3, MUC5AC, GFM1, KRT72, FGFR2, ARHGDIB, DTNA, ZNF548, S100B, COX7A1, GRK5, PLAUR, DYNLT5, LRP12, IGSF9, MYCBPAP, ZMYND15, SOD1, CHIT1, KMT2A, PAX6, NOP56, NFYC, CHM, EXOC1, BAK1, WIPF2, VAMP5, KCNK5, STX4, MARCO, ADGRB1, PSAT1, NPAT, MYO7B, CENPV, SIT1, PIK3IP1, MCOLN3, MIA2, CNOT4, USPL1, COL12A1, SFI1, UTF1, BNIP3L, CPD, CAV3, BLVRB, LYVE1, IMMP1L, DNAL4, UBXN4, BAAT, CCDC18, ZNF415, EZH2, PRMT5, SLC16A9, PARP12, LMOD2, USP47, COL16A1, PTPN1, ZNF791, SLC23A1, NOB1, S100A13, PDYN, ARHGAP33, CEP112, SLC10A1, NDRG2, DBF4, JAML, RNASET2, OSGIN1, GPX1, TRIM48, DBNDD2, SPHK1, FOXM1, PTGDR, TUBA3C, PLCE1, SYTL4, DNAJC5G, RP9, PIAS4, ELK4, TULP2, TRAM1, SKIC8, ATP10A, DCSTAMP, FNBP4, ERBIN, ZC3H15, DTX1, GPC2, HSPA13, TSPAN7, GLI3, OR10A4, STRN, KRTAP11-1, ARL1, PLXNC1, ADRB2, BTG2, EXTL3, ABCA6, H2BC11, TAPT1, CGB5, CLDN15, CD59, MAGOH, GCNT3, SLC35E3, TAOK2, MIER3, LDHA, ANXA5, OPN1MW, CYP4F12, AURKAIP1, WDR18, LYPD5, LCORL, MORN2, VPS39, XK, EEF2, VEGFD, TMEM14A, RAF1, FRRS1, ZNF567, CPLX2, TMX1, KDM4C, SF3B1, PYDC1, SYNCRIP, CCT6B, NXF3, PFKFB2, HSPA1B, CYTH4, BRIP1, CD300A, DPH5, HNRNPUL1, KLHL9, SNAI1, FDPS, CYYR1, ITGA8, SINHCAF, FGFBP1, ARNT, ZNF385B, IDI1, NEDD8, WNT5B, LY6E, UGGT1, MORF4L2, MECP2, TNK2, CMKLR1, LYPLA2, ZNF683, PTCD2, KIF6, RAB7A, NME7, DHPS, ART3, ZNF143, SCRT2, PDHA1, ANXA3, KANSL1, INA, BRSK2, SCUBE3, TMEM163, TMC6, ASTE1, FAH, GABRB1, CLEC5A, RILP, KCNF1, CCDC136, ARSL, TFF1, TNFSF13, KLRK1, NLRP1, CCDC90B, TIMM44, TSG101, SNCG, SLC25A14, MARK4, ATRNL1, RASGRP4, PYGL, FSTL1, HTR5A, CTSE, SORCS1, FTSJ3, YKT6, RAP2B, EXOSC1, SACK1C, MAPKBP1, PMM1, UBL7, MIPOL1, SPTB, PHPT1, DPPA5, CDC42EP2, PPP1R16B, SEL1L, TMEM125, PDCL2, ZDHHC8, RNF130, CELA3B, CC2D1A, NKX2-1, PTK6, GINS1, TNNI3K, SLC2A13, CXCL17

Column: jgenv03p0029s1.xlsx-supplementary_Table_S2-Unnamed_19
Genes (263): HPS4, CCDC80, CLIC1, SAT2, GPR119, PDGFRL, RPL31, STX10, ITGAX, ZMIZ1, GPRC5D, ELK1, TRIP13, SOSTDC1, TMPO, PARL, CCDC83, BPNT1, CLDN17, NAGK, DOK3, SLC5A1, SAT1, SENP7, TBC1D19, GLRX3, IARS1, MICA, TXK, AGK, STEAP4, HDGFL1, KARS1, SLC17A1, USP45, VSTM1, MOXD1, BMP3, CORO1A, ZNF695, EIF3B, IGF2, RBM6, DHDH, CDKN2A, DVL3, TLK1, LRSAM1, SLC26A3, ASRGL1, ATF7IP, TRIM32, GNAL, INSM1, VSIG4, LRRC18, ULBP1, IL17D, CAPNS1, GOLPH3L, C8B, ATP5F1A, KNTC1, ZNF625, TMEM178A, SCN4B, CLEC2B, SLC5A10, TOB2, DZIP3, MAP4K2, APOL3, ZNF233, RPS26, PPM1D, GFI1B, SLC18A1, MYLK, FZD9, BPNT2, ADAM28, GSTM2, USP2, MYL5, KIF23, NCOR2, CDKN2B, GRIN2A, MRPL3, RALYL, NMT1, CLIP2, SSX5, ANKRD9, KLF10, SOX17, ENPEP, DDX24, CALCRL, IL2RA, DRG2, DEPDC1B, CHRM4, CAD, NECTIN3, EIF1AX, ETV4, STX19, GFRA4, CD274, MAP6, SLC39A7, BAG4, NEU4, ZNF331, ANO3, ZFPL1, GARRE1, RAB5A, CELA1, UBQLN2, SEMA4B, PEBP1, ACMSD, DYRK3, LIG4, ALDH3A1, RECQL5, PMS1, PCBP4, ZNF136, PPEF2, TRPM4, ATP13A5, MAT2A, ADORA3, PRKG1, SLAMF1, ATP6V0B, ZNF486, TXNDC2, PHYH, PSMD13, NAALAD2, CHRNB3, LYRM7, TM4SF1, EIF4A2, GTF2I, DTNB, PBXIP1, PGLYRP1, WARS1, SOHLH1, SLITRK5, SPATA9, FAM53C, WWOX, CXCL6, NOC2L, DECR2, SLC37A3, BIRC3, ARID3B, REEP5, CKAP4, DCP1A, MAGEA9, PTPRN, MSMO1, ST14, KRTAP5-2, ELOF1, MS4A10, PTRH1, ACOXL, ZNF26, BCAS2, TINF2, EIF4A3, RIPPLY3, CD2BP2, PDE1C, RANBP2, RBM4B, DNAH7, XPO7, DOCK9, TMEM39A, DMXL2, SUV39H2, NOS1, TUBB4B, ENPP3, FLNB, ZBTB25, SPTY2D1, SYNM, SON, FES, MOB3A, P2RY14, MYH11, DRC9, ZNF573, GRM5, DOLK, PROC, ANKRD20A1, DCTN6, PTGS1, DIAPH2, CD72, TRAPPC2L, RNF4, IPO5, HS6ST1, GJB3, KCTD2, SPRR2D, ZMYM6, DMRT1, RNF43, YIPF5, NPM1, NEDD9, IBTK, GPRC5B, MYOM3, PSMD8, DAZ1, BICDL2, CREB3, GAP43, CLNS1A, SAP30, SLC4A8, CD86, RPL3L, H4C8, CBLC, MTBP, EPHA3, FOLH1, GP5, RASGRP1, SEMA3B, ZNF644, PTGER3, LAIR2, MYLIP, ODC1, TRIM26, VHL, ASB1, MED23, OR5V1, CD1C, NFATC2IP, ANKZF1, MRTFA, CTSC, EXOSC6

Column: jgenv03p0029s1.xlsx-supplementary_Table_S2-Unnamed_20
Genes (251): CFAP65, GBA1, AMY1A, ZNF721, FMNL2, CD34, JAG2, ZBP1, RNF138, NOD2, H2BC9, PA2G4, TNFAIP2, ZNF500, GAPDH, PDPK1, NOG, MYO1B, BHLHE40, HTR1F, CENPN, KRT86, MAK, ZNF787, GNAI1, SMARCC2, PDE1B, DPM3, SLC71A2, AFG2A, SAMM50, BASP1, CD52, PDE6H, CTSZ, MEOX2, TNNI1, SDHAF3, CDT1, GZF1, TSC2, SMYD3, CBFB, SEMA6C, FUCA1, PDZD7, TUBD1, H2BC5, UAP1, TRABD, RND3, CXCL8, NTSR1, LRCH2, TINAG, RALGDS, PARP2, RHOBTB2, STK17A, SMOC1, IRF4, TFIP11, CXXC1, PHF5A, SLC2A11, HSCB, PCYT1A, PRELID1, ERP27, YY1, PACSIN1, AMN1, CLCN4, ATP6V0C, GLOD4, ATP6V1D, PGAM1, HSPA1L, RNF2, COX6B2, LY6K, CALB2, TRAPPC12, FLACC1, ATP12A, GALNT12, VNN1, CEP72, MAGED4B, PRSS36, TCF15, RHBDD1, ZFHX4, TAP2, LY75, TAL1, MCOLN2, TIMM8B, ZRANB1, WNT3A, C4BPA, CEP44, PRMT6, UBAP2, LGALS3, COMMD3, EGFL6, ELOVL5, SLC60A1, MKRN1, ECHDC2, PSCA, AFF2, PLEKHH2, OTUB1, PRNP, PPL, TTLL12, SOX10, UBE4B, OTOP1, FYCO1, APPL1, TANK, GSTO2, LGALS2, TRIP6, ANXA8L1, RNF141, KRTDAP, PRLH, NOP53, HDAC11, BCCIP, HSD3B1, FGF9, HORMAD1, CRMP1, DGKZ, PAFAH1B3, ZKSCAN3, RORB, MGAT1, NEXMIF, HSD17B3, ADAM7, SLC30A2, BTNL9, INSL6, PDLIM5, ANO9, B2M, LIMCH1, CCR9, PAPPA2, AFF3, FRYL, GSTA3, PHLPP1, SDK1, GSR, OTC, SELP, TEKT4, CEBPZ, CA5B, SRPX2, QPCT, TMEM40, BET1L, TREM1, ARHGEF3, CDH22, RPL15, PIK3C2A, COL27A1, GAGE7, CRH, GNPDA2, SCAPER, PHF12, ACRV1, PKP4, PPWD1, VAPA, SFXN1, KRTAP7-1, ITPRIP, KIR2DS3, PRG2, MTARC2, CLEC1B, BSPRY, TNIP1, SRSF11, DNAJC9, MTFR2, BPIFA1, BCAP31, S1PR5, IFT57, TLR10, FAM50A, HACL1, TUBAL3, RBM39, TEKT2, GCA, PREPL, NUP85, ABCG4, PCSK4, PHGDH, MANEA, PHC1, PGBD5, UGT1A6, EFNB3, NUFIP2, GALK2, CERK, FAM131A, UCN2, ZNF208, SIGIRR, PIK3R5, ENTR1, PRR3, STMN1, SERPINF1, RPL36A, UCHL3, CGREF1, APOBEC2, PADI2, MAPK14, NR1I3, MRPS5, ZFR, FBLN1, TREML2, ITPR1, EFEMP2, TMEM70, SOD3, DGKA, SLC12A7, LIFR, ARHGAP15, BAG1, CLEC1A

Column: jgenv03p0029s1.xlsx-supplementary_Table_S2-Unnamed_21
Genes (236): PRIM2, TNIP2, MCUR1, CPSF6, KBTBD3, SFN, SPRY2, EAF2, RBM34, POLR3H, MAD1L1, MTMR3, CCRL2, IFT88, CREB3L2, SLC2A8, RPL18A, DLG4, SSX2IP, TEKT1, TBC1D24, APOM, PPP1R12B, OSBPL11, CRIPTO, RNPEPL1, STK36, RRM2, ACSL4, EVL, LRPPRC, DDX3X, TCN2, RDH10, NUDT14, RAD1, TRAP1, ALG14, TP53BP1, PLA2G1B, IL17A, LRRTM2, CCDC59, IQSEC3, SACK1A, RAB2A, CSRP2, PDGFD, RNF19B, C8G, CDC14A, MMP12, MC2R, MRPS25, VLDLR, UNC13C, CFAP97, ERP29, FKBP10, SIX4, RNF17, NOL12, GTF3C2, KCNIP4, ZNF654, BTBD3, BTBD7, CAPN8, TEX10, DHRS4, SETDB2, ATXN1, CYP2W1, CERS3, PLA2G6, PAEP, WNK2, TMEM106A, BCHE, FBXO11, PDHA2, CLN8, CTSW, PPP1CA, LEMD3, SSX3, VAMP4, DUOX1, COX5B, HDC, ATP6V1B1, NPLOC4, UROD, HOXB13, GPR65, PTDSS2, SLCO4C1, SLC13A1, KRTAP6-3, CRACR2B, ATP2A3, TIGD5, KLC4, RSPO3, PRKCE, MMRN1, AIM2, DIMT1, CHEK2, CS, SST, TNFRSF1B, BUB3, DENND5A, PRDM13, PIN4, HTRA3, FUT1, ATP2C1, PAK1IP1, SLC6A14, TRUB1, NLRP3, SLC27A4, NUDT3, DUS4L, GRIK1, ADRA1A, CHPT1, H4C3, HSPA12B, ZNF185, ATP6V0D2, CD2AP, ZNF665, CD244, GSTA2, OTX1, CD84, ZNF266, ZFP91, POLRMT, ZCCHC7, EXT1, ITGA5, NT5DC2, DST, FIBCD1, COX6C, CHAF1B, YIPF6, PNLIPRP2, PITPNM2, PNCK, UBE2E2, TOX2, P4HB, AKT1S1, NDUFB10, CYP2A7, DYNLT2, SLC27A1, CLIC5, ZNF227, INTS6L, STRAP, MYOF, ACP3, MGRN1, THSD7A, SPATA2, NADK, SLCO2B1, GLRX2, CATSPERB, LRRC43, VIL1, E2F8, VAMP8, MGAT3, PTCHD1, ONECUT1, CBR4, H3C12, SND1, NCF2, CDC42EP4, SFTPA2, FBXO31, ANP32E, DYNC2H1, PFKFB3, MAX, ZNF518A, EGR2, RTBDN, SLC39A6, PLCD1, CENPE, TUBB3, PPP2R5E, SMARCAD1, ZIC4, GGH, FLT3LG, DHRS7C, CD36, TGM1, TBCC, RAB27A, FCRL6, KLHDC2, PLAG1, PRRG1, KRTAP1-3, CORO2A, PPP1R3C, CHRNA1, LOXL1, DNAJB2, ZMAT4, AGL, TMEM47, PEX11A, KHNYN, MAFG, KIF21B, TNFSF9, RHBG, IREB2, AP3M2, NDUFS8, KDELR1, H2AC20, EPB41, CITED2

Column: jgenv03p0029s1.xlsx-supplementary_Table_S2-Unnamed_22
Genes (234): BCL7B, GRHPR, ZDHHC17, PCDHGA1, GABARAPL1, AGPAT4, EPN3, TM4SF18, ADCYAP1R1, SLC17A6, CAMK2A, TACC1, RCAN3, GDPD5, SPOP, SYTL1, STIM1, RAB11FIP3, CNGB1, TRAM2, DUSP19, PPP2R3C, GP2, RWDD2A, NUDT19, PINK1, CEACAM1, NMI, VIM, BLTP1, CEP83, PLCG2, KCNJ5, TRH, FLVCR2, NEB, GAGE6, CPNE9, PES1, FARSA, DDX23, TYW3, PTBP1, HES6, CIB2, TGIF2, GGNBP2, NFE2L2, FKBP3, COG6, NEUROG1, CD83, JAKMIP1, PVR, HSD17B6, CCDC6, RLBP1, LLGL2, MPZL3, AVPR1B, FFAR2, KRTAP2-4, CACNA1A, YOD1, PTN, RBP7, DNPEP, OLFML2A, SLC52A1, ATP6V0A4, PODXL, DHX9, DKKL1, CD38, TLR1, PTTG1IP, MYH10, TRAPPC5, CLCN7, NDUFC1, TWIST1, SMARCA4, GNAI2, DPPA2, NCOA3, LCK, TLE3, MDM2, ABCD2, SDCBP2, SERPINA10, ANKRD46, CBLN4, HPCAL4, MKI67, PEX2, OTUB2, PDIA6, SMARCD3, FOCAD, PCBD1, DNMBP, FAT3, MEST, TNS2, TMEM120B, SPATA6, RPS27L, FIGNL1, RTKN, HHIP, ODF2L, MXD3, PDCD7, KLF6, SCARB2, PPBP, GFM2, FHOD3, HERC6, PIMREG, ABI3, GATM, H1-6, FOSB, DGCR2, KRT36, ACSL3, SPON1, ZNF260, SPIRE2, AICDA, ACOT11, PTS, ZBTB43, SCMH1, APAF1, PGAP6, ZBTB48, CLCA4, DNAJC3, HOXA13, ZNF404, ADCK2, POGK, TMEM190, CNIH1, PTBP3, TENM1, CLEC4C, CERS4, AGAP6, RAD51, MYORG, PRCC, RB1, HSPA4L, OR2W3, ALYREF, TM2D3, SUCNR1, XPC, SRP19, H2BC21, DOCK3, RPL10, KPNA3, GTF3C3, RIOX2, PADI1, RAB34, C4BPB, NUP214, CARD11, TMEM33, POSTN, AMN, PLCL2, SDHC, PRPF8, ST7L, CIRBP, BAG3, ROS1, CCDC40, PLTP, RNF44, ADAM8, CTSS, DDX1, SLC15A2, ADSL, SCGN, TMEM143, LY6D, MRPL38, DUOXA1, NKAIN4, SLC38A3, DMD, CTNNBIP1, TRAK2, SNX27, UNC45B, KCTD11, ARL17A, XCL2, ENG, ENDOG, POLR2F, VPS13C, COPG1, LRRK2, PLD1, PHTF1, RIPK1, POLA2, USH1C, ALG6, UFL1, MRPL37, ADGRG5, EPHX1, NAA50, MORC1, LDHC, CCL23, SLC50A1, IGFBP4, COA4, GALNT1, GAL, ZRSR2, CHRM2

Column: jgenv03p0029s1.xlsx-supplementary_Table_S2-Unnamed_23
Genes (228): RAB42, ABCC8, CCAR2, DLX6, SETD6, CDKN3, MMP19, RBX1, DDX5, LARP7, LZTR1, PDE3A, XRN1, RYBP, SETBP1, CCNO, RPUSD4, RNF6, ASZ1, SLC38A6, TGM2, IL27RA, RUNX3, MAGEA4, ALS2, IRF2BP1, TAGLN2, DCUN1D5, CHI3L2, SYAP1, STK11, EPS8L2, COBLL1, RAMP1, AGTRAP, SLC13A3, DENND3, CCDC15, CBX7, PIGS, SPDYE1, ELAPOR2, NAPB, PDCD2L, TOP2A, BIN2, NFATC2, IAPP, TXLNA, KATNAL2, RAI1, IRS2, STAMBP, DNASE1, DDX4, ACOX1, RPS11, POLQ, INHBA, DIABLO, STS, LY6G6D, ANKRD35, DNAJC5, NPTX2, CETN3, EPM2AIP1, POMC, PIGF, COL4A5, SCT, HOXC8, ARFGEF3, MDH1B, PPM1K, SLC2A6, HPD, ATG7, CCDC34, ATP5ME, PRRT2, RANBP17, ALDH2, NMNAT3, POC1B, ATP7B, PAPPA, CSAD, CYP39A1, FBXW5, SCN3B, IYD, BAZ1A, FASN, SH3YL1, ARID2, USP44, FMO2, HSD11B1, KRTAP19-1, GSS, FLYWCH1, HDGF, CTXN3, LAPTM4B, SLC25A11, MTCH2, SEH1L, ZNF30, B3GNT3, ATP11C, HDLBP, BCAP29, DOK4, GGTA1, KLHL31, CYP4F11, G3BP1, UNC93A, RABGEF1, RALBP1, EPG5, PLAGL1, FBXL16, ALDH8A1, SERPINA5, H2AC18, HIF1A, ERG, GNPNAT1, NFIA, RIOK3, CHRNA9, DOK2, AMIGO2, ARHGAP6, MRPS26, MFAP5, IRF3, PLEKHH3, QTGAL, LARP1B, PCDH10, RASA2, SEC11C, FDFT1, EYA2, STAT5B, STC1, ABCA2, RFESD, ABCB5, CD68, TSPAN18, ARHGAP23, EFNB2, BBC3, VDAC1, PRPF19, MTMR2, GPKOW, H4C16, LGR6, GPR22, AUTS2, SNX10, RDH12, FRS2, CDK5RAP2, SERINC5, TGM3, VEZT, AUH, DDB1, DGKH, NUP93, ASPH, HUS1, CLASP1, NVL, FCHO1, TNS4, ARSD, CARTPT, AP2M1, KRIT1, COX8C, MVB12A, ZFC3H1, ZNF107, GUCA2B, WDR74, BST1, SPICE1, SHOX2, CTBS, TMEM147, MEX3B, EGLN1, ZNF524, ABHD17B, CXCL16, FZD7, RASL10B, NUS1, PLEKHF1, SCNN1A, ARMC2, GCN1, TAPBPL, KDM6B, SEC14L5, ZFP37, ZNF329, TTC3, IL15, FANCF, CDK10, SGSH, GANAB, TMEM26, PDE6B, ACTN3, CCT2, FRZB, CPO, ST13, NTNG1

Column: jgenv03p0029s1.xlsx-supplementary_Table_S2-Unnamed_24
Genes (215): BZW1, NSUN7, CADPS2, CPNE1, KRT73, RPF1, PHOSPHO1, POLR1B, UBE2V2, HCAR3, STEAP3, SLC16A2, HLA-DOA, ZNF181, CCND3, TRIM66, AFAP1L1, CFHR3, ABTB2, CHCHD7, AGAP3, FARP1, ACTL8, KATNAL1, SLC7A4, CD200R1, VASN, RABEP2, GYG2, TRIM15, MAP6D1, EDF1, ASXL2, ITGB3, SLC1A7, AK7, ZNF165, MAP2K5, CROCC, PITX3, TLL2, LEMD1, DNM1L, FSTL3, SLC22A1, IFT22, PYCR1, NEIL3, ENPP7, WSCD2, NARS1, PKD2, EIF4EBP2, PDE4B, LAT2, DLX1, BCL3, EVI5L, PNMA2, GATB, SLC7A3, TEX12, CES2, GSK3A, RPL22, ZIC1, CEBPA, NAIP, DDI2, SHQ1, MXI1, ZFX, FAM13C, SLC2A2, CLGN, KCNQ1, KLK5, TMPRSS2, ACTA2, RALGPS2, PLK1, FMR1, OPCML, POLK, MOSPD2, ST6GAL1, MED12, ATP5PF, GALNT14, RABGAP1L, ACP6, S100A10, IQCF1, ADD3, PSD, PSMD4, KIF2A, TRIM63, ME2, ITSN2, APLNR, PTGR2, GUCA1A, MTFR1, DICER1, SPATS2, GRAMD2B, ADH7, CCKAR, MLEC, IL17RB, H2BC12, LIPH, HMOX1, SYNGR3, MYO5A, HES7, NPFF, ALG3, MED28, GALK1, GALNT4, ACY1, TRIM5, ZBED1, B4GALT3, MPND, ODF4, PRR5, IRAG1, MTA1, CHODL, MYH4, PPP2R3B, THY1, CYP2F1, ABI1, CUX1, RAPGEFL1, FAM76B, RNF39, KCNRG, TIMM10B, MRPL28, IGF1, ANKRD40, DUSP2, NFATC1, C1QL1, LILRB1, GPR85, EPC2, APOBEC3A, G6PD, IL17RA, ZNF506, CTSL, SCGB1D1, CLIC2, ZNF274, KCNIP1, KCNIP3, FAR2, UGT2A1, EIF4EBP1, CIP2A, TSC22D2, PRKAR2A, CCDC112, RASSF3, GOLGA2, REEP3, LUC7L2, CEP43, TLE2, ANAPC1, ENPP2, ARFGEF1, PLAAT4, SYTL3, KCNQ3, CACYBP, LRRC10, POLR3B, RPL34, B3GALNT1, PYHIN1, GALNT15, B3GAT1, CCT5, CDH16, HMGB3, FBXL5, DOCK4, STX6, UBE2G2, SLC22A16, GAB3, PRDM7, RRP15, ABL1, ACSL5, PCED1B, ZNF280D, TRIM44, PRR11, GTSF1, CDC25A, ILF3, HMGCL, KRTAP1-1, ZFP14, EIF1, PDIA3, MALL

Column: jgenv03p0029s1.xlsx-supplementary_Table_S2-Unnamed_25
Genes (210): HSP90AA1, NMBR, ZSWIM8, SERPINA6, TIMD4, FSCN3, CYGB, ARHGDIG, PNPLA2, YWHAB, ZNF558, GALNT13, CENPP, VPS35, UBE2D3, CD320, DNAJB8, TNFRSF21, LRRC45, BARD1, POLR2G, PYROXD1, FGF17, ZNF785, HCN3, SGCE, CTXN1, ZNF672, TSLIG1, CRTC1, LRCH1, MRPL18, TNNC2, NOXO1, CTDSPL2, CDK14, PRKX, CSF1, ZNF639, CHERP, KLRC4, KCNS1, MR1, XPO5, CHST13, SOD2, EPCAM, ZFP36L1, FKBP11, GNL3, OXTR, IL1RN, EGR1, PAAF1, PLCL1, SMG5, CYP8B1, TMEM116, SULT1A1, ARRB2, DNAAF19, BICD2, FRMPD2, STRBP, RPS19, ZNF32, NIBAN1, SLC13A5, GSTM3, SAFB2, NR1H3, ZNF627, GNG10, GUCA1B, ING5, ANKLE1, YIPF7, MDGA1, TOMM20, IRAK3, MAGI1, SNAP25, DCAF7, ABCC12, EPHB3, THOP1, PKN2, CYP1A1, IL17F, ZNF814, WDR38, FAM110D, TULP4, DALRD3, OVGP1, ZNF655, PTPRU, PSMD12, WDR26, DIXDC1, CCL3L3, CERS2, CSNK2B, LMNA, LOX, CTAG2, TREX1, CEBPD, GNPAT, DNMT1, SLC22A11, GRAP2, ITGA1, C1RL, ADRA1B, EMILIN2, SNAPC3, IL32, TIMM22, METTL9, UHRF1, DMRTC1, SNX15, ZNF512, NEK9, DUSP23, RUSC1, TP63, ESYT1, FBXO3, ANXA9, ALMS1, CRIPT, CDK17, MRPL11, GADD45G, CCL21, RIMS2, CNTNAP2, ECT2, SLC22A9, ZEB1, H2AC25, STAMBPL1, PBRM1, F8, FASTKD3, DPEP1, TIPRL, ASB13, METRNL, RBM5, GGA2, COLGALT1, BBOX1, NUP54, CLEC2D, FABP4, RIN2, LARGE2, ZFTRAF1, LIMK2, PAX9, TMED6, VPS41, B4GALT7, EXOC4, PHOSPHO2, USP12, SLC4A2, AADAT, ANXA7, WFDC2, EPDR1, HNF4G, SLC52A2, CDKL5, TNRC18, CHN2, KRTAP9-9, GLS, DEPTOR, AQP3, TRPM6, NDUFB2, KIAA1217, PGRMC1, ACRBP, TNFRSF11B, FNBP1, CKAP2L, LRRC58, PRMT7, RBMXL2, TRIM22, RBAK, RHBDF1, RABAC1, POGLUT2, KCNG3, GPR141, KCNJ9, PSD2, IDH2, ARID1B, AKAP14, CEP68, RANBP9, ZNF75A, SFMBT2
